Paper: PMC12888180
Source: Rummagene, which extracts columns of genes from supplementary tables. Genes are given as human symbols even where the study used another organism, and not in the table's order.

Column: 41065_2026_639_MOESM1_ESM.xlsx-Sheet1-Unnamed_2
Genes (46): ABAT, ABCA3, ACOX2, ADAR, AMN, APOA4, ARV1, BRAF, CAV1, COQ2, COX10, CYP11B2, CYP1A1, CYP1A2, DGKE, FUCA1, GALNT2, GNA11, GRAMD1B, H6PD, HADHA, HLA-B, HLCS, HMOX1, HPD, KCNJ10, LMF1, MBTPS1, MTHFR, NPPA, PHGDH, PIGM, PRKAG2, QDPR, RAF1, RPIA, SCAP, SDCCAG8, SLC25A29, SLC6A3, SMAD4, TGFB1, TMEM97, TNXB, TREH, WNK4

Column: 41065_2026_639_MOESM2_ESM.xlsx-Sheet1-Table_S2_The_results_of_SMR_analysis_between_eQTL_and_GWAS_FDR_0_05; 41065_2026_639_MOESM2_ESM.xlsx-Sheet1-Unnamed_2
Genes (64): ACAT2, ACOX2, ADAR, AGER, ALG9, AMT, APOA2, CASP3, CBL, CFH, CHCHD10, COMT, CSF2RB, CXCL8, CYP21A2, DGKE, DLAT, DPYD, ENG, FAM3B, G6PC3, GCLC, GNA11, GNAS, GPX4, HADHB, HMGCL, HPD, IDH1, IGF2R, LARGE1, LIPT1, LSS, MBTPS1, NANS, NARS2, NDUFA13, NPPA, OPA1, PLA2G4A, PLA2G7, PLCG2, PON2, PRKAA1, PUS1, RNASEH2A, SDCCAG8, SDHC, SEPSECS, SETD2, SLC26A1, SMAD3, SNCA, SOD1, SPTLC1, SQSTM1, STT3A, TRAP1, TREX1, UBIAD1, UCP3, UPB1, VARS2, VIPAS39

Column: 41065_2026_639_MOESM4_ESM.xlsx-Sheet1-Table_S1_The_cholesterol_metabolism-related_genes
Genes (1567): AARS1, AARS2, AASS, ABAT, ABCA1, ABCA2, ABCA3, ABCA4, ABCA5, ABCA7, ABCA8, ABCB1, ABCB11, ABCB4, ABCB7, ABCC1, ABCC2, ABCC6, ABCC8, ABCD1, ABCD2, ABCD3, ABCD4, ABCG1, ABCG2, ABCG5, ABCG8, ABHD12, ABHD5, ACAA2, ACACA, ACACB, ACAD8, ACAD9, ACADL, ACADM, ACADS, ACADSB, ACADVL, ACAT1, ACAT2, ACBD5, ACE, ACE2, ACHE, ACLY, ACO2, ACOT9, ACOX1, ACOX2, ACSF3, ACSL1, ACSL4, ACTB, ACY1, ADA, ADAMTS13, ADAR, ADCY5, ADD1, ADH1B, ADH1C, ADIPOQ, ADIPOR1, ADIPOR2, ADK, ADORA2A, ADRB2, ADRB3, ADSL, AFG3L2, AFP, AGA, AGER, AGK, AGL, AGPAT2, AGPS, AGT, AGTR1, AGXT, AHCY, AHR, AHSG, AIFM1, AK1, AK2, AKR1A1, AKR1B1, AKR1C2, AKR1C3, AKR1D1, AKT1, AKT2, ALAD, ALAS2, ALB, ALDH18A1, ALDH1A2, ALDH1A3, ALDH1B1, ALDH2, ALDH3A2, ALDH4A1, ALDH5A1, ALDH6A1, ALDH7A1, ALDOA, ALDOB, ALG1, ALG11, ALG12, ALG13, ALG2, ALG3, ALG6, ALG8, ALG9, ALMS1, ALOX12, ALOX12B, ALOX5, ALPL, ALPP, AMACR, AMN, AMPD1, AMPD2, AMPD3, AMT, ANGPTL3, ANGPTL4, ANGPTL8, ANO10, ANPEP, ANTXR2, AOX1, APBB1, APOA1, APOA2, APOA4, APOA5, APOB, APOC1, APOC2, APOC3, APOC4, APOD, APOE, APOF, APOH, APOL1, APOM, APP, APRT, APTX, AQP2, AR, ARF1, ARG1, ARG2, ARID1A, ARL6, ARSA, ARSB, ARSG, ARSL, ARV1, ASAH1, ASAH2, ASL, ASPA, ASS1, ATAD3A, ATIC, ATM, ATP13A2, ATP1A2, ATP1B1, ATP2A1, ATP5F1A, ATP5F1D, ATP5F1E, ATP6AP1, ATP6AP2, ATP6V0A2, ATP6V0A4, ATP6V1A, ATP6V1B1, ATP6V1E1, ATP7A, ATP7B, ATP8B1, ATPAF2, ATRX, AUH, B2M, B3GALNT2, B3GALT6, B3GAT3, B3GLCT, B4GALT1, B4GAT1, BAAT, BACE1, BBS1, BBS10, BBS2, BCAT2, BCHE, BCKDHA, BCKDHB, BCKDK, BCL2, BCO1, BCR, BCS1L, BDNF, BGLAP, BHMT, BLVRA, BMAL1, BMP1, BMP2, BOLA3, BPGM, BRAF, BRCA1, BRCA2, BSCL2, BSND, BTD, C19orf12, C1QBP, C3, CA2, CA5A, CACNA1A, CACNA1B, CACNA1S, CAD, CALM1, CALM3, CANT1, CAPN10, CAPN3, CARS2, CASP3, CASR, CAT, CAV1, CAV2, CAV3, CAVIN1, CBL, CBLIF, CBS, CCK, CCL2, CD320, CD36, CD4, CD40, CD40LG, CD44, CDC42, CDKAL1, CDKN2A, CEACAM5, CEL, CELA2A, CELSR2, CEP290, CERS3, CERT1, CES1, CETP, CFH, CFTR, CH25H, CHAT, CHCHD10, CHD7, CHGA, CHIT1, CHKA, CHKB, CHST14, CHST6, CIDEC, CLCN1, CLCN5, CLCNKB, CLDN16, CLDN19, CLN3, CLN5, CLN6, CLN8, CLOCK, CLPB, CLPP, CLTC, CLU, CNP, CNR1, COA3, COASY, COG1, COG2, COG4, COG5, COG6, COG7, COG8, COL1A1, COL2A1, COMT, COQ2, COQ4, COQ5, COQ6, COQ7, COQ8A, COQ8B, COQ9, COX10, COX14, COX15, COX16, COX20, COX4I1, COX5A, COX6A1, COX6B1, COX8A, COXFA4, CP, CPOX, CPS1, CPT1A, CPT1B, CPT2, CREB3L3, CREBBP, CRH, CRP, CS, CSF2RA, CSF2RB, CSN1S1, CST3, CTH, CTLA4, CTNNB1, CTNS, CTSA, CTSB, CTSC, CTSD, CTSF, CTSK, CUBN, CUL3, CXCL8, CXCR4, CYB5A, CYB5R3, CYBA, CYC1, CYCS, CYP11A1, CYP11B1, CYP11B2, CYP17A1, CYP19A1, CYP1A1, CYP1A2, CYP1B1, CYP21A2, CYP24A1, CYP26A1, CYP26B1, CYP27A1, CYP27B1, CYP2A13, CYP2A6, CYP2B6, CYP2C19, CYP2C8, CYP2C9, CYP2D6, CYP2E1, CYP2J2, CYP2R1, CYP2U1, CYP39A1, CYP3A4, CYP3A5, CYP3A7, CYP46A1, CYP4A11, CYP4F2, CYP4F3, CYP51A1, CYP7A1, CYP7B1, CYP8B1, D2HGDH, DAO, DARS1, DARS2, DAXX, DBH, DBT, DCXR, DDC, DDHD1, DDOST, DECR1, DGAT1, DGAT2, DGKE, DGUOK, DHCR24, DHCR7, DHDDS, DHFR, DHFR2, DHODH, DHTKD1, DIO1, DLAT, DLD, DLG4, DMD, DMGDH, DNA2, DNAH8, DNAJC12, DNAJC19, DNAJC5, DNM1L, DNM2, DNMT1, DNMT3A, DNMT3B, DOCK6, DOCK7, DOLK, DPAGT1, DPM1, DPM2, DPM3, DPP4, DPYD, DPYS, DSP, DYNC2LI1, DYRK1B, EARS2, EBP, ECE1, ECHS1, ECI1, EDN1, EDNRA, EGF, EGFR, EHHADH, EIF2AK3, ELN, ELOVL4, EMD, ENG, ENO2, ENO3, ENPP1, EP300, EPHX1, EPHX2, EPM2A, EPO, EPRS1, ERBB2, ERCC2, ERLIN1, ERLIN2, ESR1, ESR2, ESRRA, ETFA, ETFB, ETFDH, ETHE1, EXT1, EXT2, F10, F2, F3, F5, F7, F8, F9, FA2H, FAAH, FABP1, FABP2, FABP3, FABP4, FABP5, FADS1, FADS2, FAH, FAM3B, FAM3C, FAR1, FARS2, FAS, FASN, FASTKD2, FBN1, FBP1, FBXL4, FCSK, FDFT1, FDPS, FDX1, FDX2, FDXR, FECH, FGA, FGB, FGF19, FGF21, FGF23, FGFR1, FGFR2, FGFR3, FGFR4, FH, FHL1, FIG4, FKRP, FKTN, FLAD1, FLNA, FMO3, FMR1, FOLR1, FOS, FOXO1, FOXO3, FOXP3, FOXRED1, FTCD, FTL, FTO, FUCA1, FUT2, FUT8, FXN, FXYD2, G6PC1, G6PC3, G6PD, GAA, GABRG2, GAD1, GAD2, GALC, GALE, GALK1, GALNS, GALNT2, GALNT3, GALT, GAMT, GANAB, GAPDH, GARS1, GATA1, GATA4, GATA6, GATM, GBA1, GBA2, GBE1, GC, GCDH, GCG, GCH1, GCK, GCKR, GCLC, GCLM, GCSH, GFAP, GFER, GFM1, GFM2, GFPT1, GGPS1, GGT1, GH1, GHR, GHRL, GJA1, GK, GLA, GLB1, GLDC, GLP1R, GLRX5, GLS, GLUD1, GLUL, GLYCTK, GM2A, GMPPB, GMPS, GNA11, GNAS, GNB3, GNE, GNMT, GNPAT, GNPTAB, GNPTG, GNRH1, GNS, GOT1, GOT2, GPAM, GPC3, GPD1, GPD1L, GPHN, GPI, GPIHBP1, GPT, GPT2, GPX1, GPX4, GRAMD1A, GRAMD1B, GRHPR, GRN, GSK3B, GSR, GSS, GSTM1, GSTP1, GSTT1, GTPBP3, GUSB, GYG1, GYS1, GYS2, H6PD, HADH, HADHA, HADHB, HAGH, HAMP, HARS2, HBA1, HBA2, HBB, HCCS, HCFC1, HCRT, HDLBP, HERC2, HEXA, HEXB, HFE, HGD, HGSNAT, HIBCH, HIF1A, HJV, HK1, HK2, HLA-B, HLCS, HMBS, HMGA1, HMGCL, HMGCR, HMGCS1, HMGCS2, HMOX1, HNF1A, HNF1B, HNF4A, HOGA1, HP, HPD, HPRT1, HPS1, HRAS, HSD11B1, HSD11B2, HSD17B10, HSD17B13, HSD17B3, HSD17B4, HSD17B7, HSD3B1, HSD3B2, HSD3B7, HSP90AA1, HSPA4, HSPA8, HSPD1, HTR1A, HTRA2, HTT, HYAL1, IAPP, IARS2, IBA57, ICAM1, IDH1, IDH2, IDH3B, IDI1, IDS, IDUA, IER3IP1, IFNG, IGF1, IGF1R, IGF2, IGF2R, IGFBP1, IGFBP3, IL10, IL12RB1, IL17A, IL18, IL1A, IL1B, IL1RN, IL4, IL6, IMPDH1, INPP5E, INPPL1, INS, INSIG1, INSIG2, INSR, IRS1, IRS2, ISCA2, ISCU, ITGA2, ITGB3, ITIH4, ITPA, IVD, JAG1, JAK2, KARS1, KCNH2, KCNJ1, KCNJ10, KCNJ11, KCNJ2, KCNJ5, KCNMA1, KCNQ1, KDM6A, KDR, KHK, KIT, KL, KLHL3, KMT2A, KMT2D, KNG1, KRAS, KYNU, L2HGDH, LAMA2, LAMP1, LAMP2, LARGE1, LARS1, LARS2, LBR, LCAT, LCT, LDHA, LDHB, LDLR, LDLRAP1, LEP, LEPR, LHCGR, LIAS, LIMA1, LIPA, LIPC, LIPE, LIPG, LIPT1, LIPT2, LMBRD1, LMF1, LMNA, LONP1, LPA, LPIN1, LPIN2, LPL, LPXN, LRAT, LRP1, LRP2, LRP5, LRP6, LRP8, LRPPRC, LSS, LTC4S, LYRM7, LYST, MAGEL2, MAGT1, MAN1B1, MAN2B1, MANBA, MAOA, MAOB, MAP2K1, MAPK1, MAPK10, MAPK3, MAPT, MARS2, MAT1A, MBOAT7, MBTPS1, MBTPS2, MC2R, MC4R, MCCC1, MCCC2, MCEE, MCOLN1, MDH1, MDH2, MECP2, MECR, MEN1, MFN2, MFSD2A, MFSD8, MGAT2, MGME1, MGP, MICU1, MIPEP, MKKS, MKS1, MLXIPL, MLYCD, MMAA, MMAB, MMACHC, MMADHC, MME, MMP2, MMP9, MMUT, MOCOS, MOCS1, MOCS2, MOGS, MPC1, MPDU1, MPI, MPL, MPO, MPV17, MRPL44, MRPS16, MRPS22, MRPS7, MSMO1, MSR1, MSTO1, MT-ATP6, MT-ATP8, MT-CO1, MT-CO2, MT-CO3, MT-CYB, MT-ND1, MT-ND2, MT-ND3, MT-ND4, MT-ND5, MT-ND6, MTFMT, MTHFD1, MTHFR, MTM1, MTO1, MTOR, MTR, MTRFR, MTRR, MTTP, MVD, MVK, MYC, MYLIP, MYO5B, NADK2, NAGA, NAGLU, NAGS, NAMPT, NANS, NARS2, NAT1, NAT2, NAXD, NAXE, NBAS, NCEH1, NCOA1, NDUFA1, NDUFA10, NDUFA11, NDUFA12, NDUFA13, NDUFA2, NDUFA6, NDUFA8, NDUFA9, NDUFAF1, NDUFAF2, NDUFAF5, NDUFAF6, NDUFB11, NDUFB9, NDUFC2, NDUFS1, NDUFS2, NDUFS3, NDUFS4, NDUFS6, NDUFS7, NDUFS8, NDUFV1, NDUFV2, NEU1, NEUROD1, NF1, NFE2L2, NFKB1, NFS1, NFU1, NGLY1, NHLRC1, NIPSNAP3B, NLRP3, NMNAT1, NNT, NOS2, NOS3, NOTCH1, NPC1, NPC1L1, NPC2, NPHP1, NPHP3, NPHS1, NPHS2, NPPA, NPPB, NPY, NQO1, NR0B1, NR0B2, NR1D1, NR1H2, NR1H3, NR1H4, NR1I2, NR1I3, NR2F2, NR3C1, NR3C2, NR5A1, NR5A2, NRAS, NSD1, NSDHL, NT5C3A, NT5E, NUBPL, NUDT15, NUS1, OAT, OCRL, ODC1, OGDH, OLR1, OPA1, OPA3, OPLAH, OSBP, OSBPL2, OSBPL5, OTC, OXCT1, P4HB, PAH, PANK2, PARS2, PAX4, PC, PCBD1, PCCA, PCCB, PCDH15, PCK1, PCK2, PCSK1, PCSK9, PCYT1A, PDGFRB, PDHA1, PDHB, PDHX, PDK3, PDK4, PDP1, PDSS1, PDSS2, PDX1, PEMT, PEPD, PEX1, PEX10, PEX11B, PEX12, PEX13, PEX14, PEX16, PEX19, PEX2, PEX26, PEX3, PEX5, PEX6, PEX7, PFKM, PGAM2, PGAP1, PGAP2, PGAP3, PGK1, PGM1, PGM3, PHGDH, PHKA1, PHKA2, PHKB, PHKG2, PHYH, PIGA, PIGC, PIGL, PIGM, PIGN, PIGO, PIGP, PIGQ, PIGT, PIGV, PIGW, PIGY, PIK3C2A, PIK3CA, PIK3CB, PIK3CD, PIK3CG, PIK3R1, PIK3R2, PIK3R5, PIKFYVE, PINK1, PIP5K1C, PKHD1, PKLR, PKM, PLA2G10, PLA2G2A, PLA2G4A, PLA2G5, PLA2G6, PLA2G7, PLAT, PLCB1, PLCB4, PLCD1, PLCE1, PLCG1, PLCG2, PLIN1, PLIN2, PLOD1, PLOD2, PLP1, PLTP, PMM2, PMPCA, PMPCB, PMVK, PNKP, PNLIP, PNMT, PNP, PNPLA2, PNPLA3, PNPLA6, PNPLA8, PNPO, PNPT1, POLG, POLG2, POLR3A, POLR3B, POMC, POMGNT1, POMGNT2, POMT1, POMT2, PON1, PON2, PON3, POR, PPA2, PPARA, PPARD, PPARG, PPARGC1A, PPARGC1B, PPCS, PPIG, PPM1K, PPOX, PPP1CB, PPP1R17, PPT1, PRDX1, PRF1, PRKAA1, PRKAA2, PRKAB1, PRKACA, PRKACG, PRKAG1, PRKAG2, PRKAG3, PRKAR1A, PRKCSH, PRKN, PRL, PROC, PRODH, PROP1, PRPS1, PSAP, PSAT1, PSEN1, PSPH, PSRC1, PTCH1, PTEN, PTF1A, PTGIS, PTGS1, PTGS2, PTH, PTPN1, PTPN11, PTS, PUS1, PYCR1, PYGL, PYGM, PYY, QDPR, RAB11B, RAB7A, RAC1, RAF1, RAI1, RANBP2, RARRES2, RARS2, RBCK1, RBM8A, RBP4, RDH12, RDH5, REN, RETN, RFT1, RHOA, RNASEH2A, RNASEH2B, RNASEH2C, RORA, RPE65, RPGRIP1L, RPIA, RPL10, RRM2B, RUNX1, RXRA, RYR1, SAA1, SACS, SAMHD1, SAR1B, SARDH, SARS2, SAT1, SC5D, SCAP, SCARB1, SCARB2, SCD, SCN1A, SCN2A, SCN5A, SCN8A, SCNN1A, SCNN1B, SCNN1G, SCO1, SCO2, SCP2, SDCCAG8, SDHA, SDHAF1, SDHB, SDHC, SDHD, SEC14L2, SECISBP2, SELE, SELENBP1, SELP, SEPSECS, SERAC1, SERPINA1, SERPINC1, SERPINE1, SETD2, SETX, SFTPB, SFTPC, SGPL1, SGSH, SHBG, SHH, SHMT1, SHMT2, SHPK, SI, SIL1, SIRT1, SIRT3, SIRT6, SKIC2, SKIC3, SLC10A1, SLC10A2, SLC11A2, SLC12A1, SLC12A3, SLC12A4, SLC13A5, SLC16A1, SLC16A2, SLC17A5, SLC18A2, SLC19A1, SLC19A2, SLC19A3, SLC22A12, SLC22A5, SLC25A1, SLC25A10, SLC25A12, SLC25A13, SLC25A15, SLC25A19, SLC25A20, SLC25A21, SLC25A22, SLC25A26, SLC25A29, SLC25A3, SLC25A32, SLC25A4, SLC25A42, SLC25A46, SLC26A1, SLC26A3, SLC26A4, SLC27A1, SLC27A4, SLC2A1, SLC2A2, SLC2A4, SLC2A9, SLC30A10, SLC33A1, SLC34A1, SLC35A1, SLC35A2, SLC35A3, SLC35C1, SLC37A4, SLC39A14, SLC39A4, SLC39A8, SLC3A1, SLC40A1, SLC46A1, SLC4A1, SLC52A1, SLC52A2, SLC52A3, SLC5A1, SLC5A2, SLC6A19, SLC6A3, SLC6A4, SLC6A8, SLC6A9, SLC7A7, SLC7A9, SLC9A1, SLCO1B1, SLCO1B3, SMAD2, SMAD3, SMAD4, SMARCA4, SMPD1, SMS, SNAP25, SNCA, SOAT1, SOAT2, SOD1, SOD2, SORT1, SOS1, SP1, SPG11, SPG7, SPP1, SPR, SPTLC1, SPTLC2, SQLE, SQSTM1, SRC, SRD5A1, SRD5A2, SRD5A3, SREBF1, SREBF2, SSR4, SST, ST3GAL3, ST3GAL4, ST3GAL5, STAP1, STAR, STARD3, STARD4, STARD5, STAT1, STAT2, STAT3, STK11, STS, STT3A, STT3B, STX1A, SUCLA2, SUCLG1, SUCLG2, SUGCT, SULT1A1, SULT2A1, SULT2B1, SUMF1, SUOX, SURF1, SYNE1, SYP, TAFAZZIN, TALDO1, TANGO2, TARDBP, TARS2, TAT, TBXAS1, TCF7L2, TCIRG1, TCN2, TECR, TF, TFAM, TFAP2A, TFR2, TFRC, TGFB1, TGFBR1, TGFBR2, TGM1, TH, THBD, TIMM50, TIMM8A, TIMMDC1, TIMP1, TK2, TKFC, TKT, TLR2, TLR4, TM6SF2, TM7SF2, TMEM126B, TMEM165, TMEM43, TMEM70, TMEM97, TMLHE, TNF, TNFRSF11B, TNFRSF1A, TNFSF11, TNXB, TOMM40, TP53, TPI1, TPK1, TPMT, TPO, TPP1, TRAP1, TRAPPC11, TREH, TREM2, TREX1, TRIB1, TRIM32, TRIM37, TRIT1, TRMT10A, TRMU, TRNT1, TRPM6, TSC1, TSC2, TSFM, TSHB, TSHR, TSPO, TTC19, TTC8, TTPA, TTR, TUFM, TUG1, TWNK, TXN2, TXNIP, TXNRD2, TYMP, TYMS, TYR, TYRP1, UBE3A, UBE3B, UBIAD1, UBR1, UCP1, UCP2, UCP3, UGCG, UGT1A1, UGT1A10, UGT1A3, UGT1A4, UGT1A6, UGT1A7, UGT1A8, UGT1A9, UGT2B7, UMOD, UMPS, UPB1, UQCC2, UQCRB, UQCRC2, UQCRFS1, UQCRQ, UROC1, UROD, UROS, USF1, USH2A, USP9X, VAPA, VARS2, VCAM1, VCP, VDAC1, VDR, VEGFA, VIP, VIPAS39, VKORC1, VLDLR, VMA12, VMA22, VPS13A, VPS13B, VPS33B, VWF, WARS2, WAS, WDR45, WFS1, WNK1, WNK4, WRN, WWOX, XDH, XK, XPNPEP3, XRCC1, XYLT1, XYLT2, YARS2, YY1, ZEB2, ZMPSTE24, ZPR1

Column: 41065_2026_639_MOESM5_ESM.xlsx-Sheet1-Unnamed_4; 41065_2026_639_MOESM5_ESM.xlsx-Sheet1-Unnamed_6
Genes (566): AASS, ABAT, ABCA1, ABCA2, ABCA7, ABCD4, ABCG2, ABHD5, ACAA2, ACACB, ACADSB, ACADVL, ACAT1, ACE, ACLY, ACOX1, ACOX2, ACSF3, ACSL1, ADAMTS13, ADAR, ADORA2A, ADSL, AGER, AGK, AGPAT2, AK1, AKR1A1, AKR1B1, ALDH1A2, ALDH3A2, ALDH4A1, ALDH6A1, ALDH7A1, ALDOB, ALG11, ALG12, ALG6, ALG9, ALMS1, ALOX12, ALOX12B, ALOX5, ALPL, AMN, AMPD2, AMPD3, AMT, ANGPTL4, ANPEP, APBB1, APOM, APRT, ARF1, ARG2, ARV1, ASAH1, ATAD3A, ATM, ATP13A2, ATP1B1, ATP8B1, B2M, B3GALNT2, B3GAT3, B4GALT1, BBS1, BBS2, BCAT2, BCKDHA, BCKDK, BCL2, BCR, BLVRA, BMP1, BOLA3, BPGM, BRCA1, BSCL2, C1QBP, C3, CACNA1A, CAD, CALM3, CAPN10, CAPN3, CARS2, CAT, CAV1, CAV2, CAVIN1, CBL, CD320, CD4, CD40, CEL, CELSR2, CES1, CETP, CHGA, CHIT1, CHKA, CLN6, CLN8, CLOCK, CLPB, CLPP, CLTC, CLU, CNR1, COA3, COG2, COG6, COG8, COL1A1, COQ2, COQ6, COQ9, COX14, COX15, COX4I1, COX5A, COX6A1, COX6B1, CP, CPOX, CPT1A, CPT2, CREB3L3, CREBBP, CTNS, CTSA, CTSB, CTSD, CTSF, CTSK, CUL3, CXCR4, CYBA, CYP11A1, CYP21A2, CYP26B1, CYP27A1, CYP27B1, CYP3A5, CYP46A1, CYP4F3, CYP51A1, DARS1, DAXX, DBH, DBT, DCXR, DDHD1, DECR1, DGAT1, DGUOK, DHCR24, DHCR7, DHDDS, DHFR, DIO1, DLAT, DLD, DLG4, DNA2, DNAH8, DNM1L, DNM2, DNMT1, DNMT3A, DNMT3B, DPAGT1, DPM3, DYNC2LI1, DYRK1B, ECE1, ECHS1, ECI1, EGF, ELOVL4, EP300, EPHX1, ERBB2, ERLIN1, ESR1, ESR2, EXT1, F7, FADS1, FADS2, FAM3B, FAS, FASN, FASTKD2, FBN1, FBP1, FBXL4, FDFT1, FDXR, FECH, FGFR1, FGFR2, FGFR4, FKRP, FOXO1, FOXRED1, FTL, FUCA1, FUT2, FXN, FXYD2, G6PC3, GAA, GALC, GALNS, GALNT2, GAPDH, GATM, GBA1, GCK, GCLM, GFAP, GFPT1, GGPS1, GGT1, GLB1, GLP1R, GMPS, GNAS, GNB3, GNE, GNMT, GNPTG, GPT, GPX1, GPX4, GRAMD1A, GRAMD1B, GRHPR, GYG1, GYS1, HADHA, HAGH, HBA2, HDLBP, HGD, HK2, HLA-B, HMBS, HNF1A, HPD, HRAS, HSD11B2, HSD17B3, HSD3B7, HSP90AA1, HSPA8, HTT, ICAM1, IER3IP1, IGF1R, IGF2, IGF2R, IL12RB1, IL1RN, IL4, IL6, INPP5E, INSIG2, INSR, ISCA2, ITGB3, ITPA, JAG1, KCNH2, KCNJ11, KCNMA1, KCNQ1, KHK, KLHL3, KYNU, LCAT, LDHA, LDLRAP1, LIMA1, LIPA, LIPE, LIPT1, LIPT2, LMF1, LONP1, LPIN1, LPXN, LRP1, LRP5, LRP8, MAN1B1, MAN2B1, MAP2K1, MAPT, MBTPS1, MCOLN1, MDH2, MFN2, MFSD2A, MGAT2, MIPEP, MKS1, MLYCD, MMAB, MMACHC, MME, MMP9, MPDU1, MPI, MPL, MPV17, MRPL44, MRPS7, MSR1, MTFMT, MTHFR, MTO1, MTOR, MTR, MVD, NAGA, NAGLU, NAGS, NAT1, NBAS, NDUFA10, NDUFA12, NDUFA13, NDUFA2, NDUFA6, NDUFA9, NDUFAF1, NDUFC2, NDUFS6, NDUFS7, NDUFS8, NDUFV1, NEU1, NFE2L2, NFS1, NFU1, NGLY1, NMNAT1, NOTCH1, NPC1L1, NPC2, NPPA, NQO1, NR1H3, NR5A1, NSD1, NT5E, OPA3, OPLAH, OSBPL5, OXCT1, PANK2, PARS2, PC, PDGFRB, PDK4, PDSS2, PEMT, PEPD, PEX14, PEX16, PEX19, PEX26, PEX6, PFKM, PGAP2, PGAP3, PGM1, PGM3, PHGDH, PHKB, PHKG2, PIGL, PIGO, PIGP, PIGQ, PIGV, PIK3C2A, PIK3CD, PIK3R1, PINK1, PIP5K1C, PLA2G4A, PLA2G7, PLAT, PLCD1, PLIN1, PLOD1, PLOD2, PMVK, PNKP, PNMT, PNPLA2, PNPLA6, POLG, POLR3A, POMGNT1, PON2, POR, PPARD, PPARGC1A, PPARGC1B, PPM1K, PPT1, PRDX1, PRKAG2, PRKCSH, PROC, PTCH1, PTS, PYGM, RAF1, RARRES2, RARS2, RETN, RFT1, RHOA, RNASEH2C, RORA, RPGRIP1L, RPIA, RRM2B, RUNX1, RXRA, RYR1, SCAP, SCARB1, SCD, SCNN1A, SCP2, SDHA, SDHAF1, SEC14L2, SEPSECS, SERPINA1, SERPINE1, SETD2, SFTPB, SGPL1, SGSH, SHMT2, SIRT1, SIRT3, SIRT6, SKIC2, SLC12A3, SLC18A2, SLC19A1, SLC19A2, SLC22A5, SLC25A10, SLC25A12, SLC25A13, SLC25A22, SLC25A29, SLC25A46, SLC26A1, SLC27A1, SLC2A1, SLC2A4, SLC35A1, SLC35C1, SLC39A14, SLC39A4, SLC39A8, SLC3A1, SLC52A2, SLC6A19, SLC6A9, SLC7A9, SLC9A1, SMAD4, SMARCA4, SNCA, SOAT2, SORT1, SPG7, SPP1, SQLE, SRD5A3, SREBF1, SREBF2, ST3GAL5, STARD3, STARD4, STAT2, STAT3, STK11, STX1A, SUCLG1, SUCLG2, SULT2B1, SUMF1, SUOX, SYNE1, TALDO1, TANGO2, TARDBP, TCF7L2, TCIRG1, TCN2, TECR, TFR2, TGFB1, TGFBR1, TGFBR2, TIMM50, TK2, TKT, TM7SF2, TMEM70, TNF, TNFRSF1A, TNXB, TOMM40, TP53, TPI1, TPO, TRAP1, TREX1, TRIB1, TRIM37, TRIT1, TRMT10A, TSC1, TSC2, TSFM, TSHR, TSPO, TUFM, TXN2, TYMP, UBE3A, UBE3B, UPB1, UQCC2, UQCRQ, UROD, UROS, VARS2, VDR, VEGFA, VIPAS39, VKORC1, VPS13B, VWF, WNK4, WRN, WWOX, XYLT1, XYLT2, YARS2, ZEB2, ZPR1
